Paper: PMC5033478
Source: Rummagene, which extracts columns of genes from supplementary tables. Genes are given as human symbols even where the study used another organism, and not in the table's order.

Column: pgen.1006294.s011.xls-Sheet1-Gene_ID
Caption: (belonging to 142 different genes) were differentially expressed in all trained legs (Fig 3A, **S5 Table**)  153 isoforms differentially expressed in Period 1 and both legs trained in Period 2.(XLS)  Click here for additional data file
Genes (139): A2M, ABHD11, ACAA2, AKAP13, ANK1, ANOS1, APOO, ART3, ATP5F1A, ATP5F1B, ATP5F1C, ATP5F1E, ATP5MC1, ATP5MC3, ATP5ME, ATP5MF, ATP5MG, ATP5PB, ATP5PD, ATP5PO, BDH1, BOLA3, BRD3, CAMK2A, CAMLG, CASC3, CD34, CDK11A, CDKN1B, CELF1, CNNM3, COL4A1, COL4A2, COQ10A, COQ9, COX15, COX18, COX4I1, COX5A, CPTP, CREBBP, CSNK2A1, CTCF, DECR1, DGKD, DKC1, DLST, EPS15, ETFA, ETFB, FABP3, FAM184B, FOXRED1, FUNDC1, FXR1, GATD3, GHITM, HADHB, HIP1R, HIPK3, HSPG2, HYCC1, IGF2, IGFBP2, IMMT, ISCU, JPH1, KCNB1, KREMEN1, LAMTOR5, LDHD, LETM1, MDH1, MDN1, MED14, MFN2, MLF1, MPC1, MRPL16, MRPL21, MRPL41, MRPS12, MRPS7, MSRB3, MT-CO1, MTFP1, NANS, NAXE, NDRG2, NDUFA1, NDUFA10, NDUFA12, NDUFA3, NDUFA8, NDUFA9, NDUFAB1, NDUFB1, NDUFB5, NDUFS2, NDUFV1, NUMA1, OSBP, OTUD7B, PDHA1, PPIF, PRKN, PXDN, RAB12, RGMB, RMND5A, RNF11, RPL30, RPS27, RTN4IP1, SATB1, SDHB, SGCB, SH3RF2, SLC25A20, SLC25A4, SLC41A1, SRGN, SUCLG1, SYF2, TACO1, THAP4, TIMMDC1, TMOD4, TSPAN13, TSPAN3, TSPYL2, TST, UBE2G1, UQCRC2, UQCRFS1, UQCRH, UQCRQ, VDAC2, ZFAND5

Column: pgen.1006294.s018.xls-Sheet0-T3vsT4_significant_upstream_regulators
Caption: be involved in regulating mitochondrial biogenesis in response to training [28], and ESRRA (see **S12 Table**)  Significant predicted upstream regulators in Period 2 (T3 vs T4) from Ingenuity pathway analysis.(XLS)  Click here for additional data file
Genes (54): ACO1, ADIPOQ, AIFM1, ATF6, BMI1, CACNA1C, CALR, CCN2, CD24, CXCL12, CXCR3, DOHH, ESRRA, FBN1, GH1, GLI2, H6PD, HAS2, HGF, HSF1, HSP90AA1, ISG15, KDM5A, KEAP1, LONP1, LOXL2, MALSU1, MDM2, MICU1, MRPL12, MRPL14, NUAK1, NUBPL, NUMBL, OSGIN1, PPARGC1B, PRKRA, PRNP, RBM5, RBP4, RXRG, SEL1L, SLC37A4, SMARCD3, SPP1, STAT2, STRA6, TARBP2, TBXT, TGFBR2, TP53, WNT5A, WT1, XBP1

Column: pgen.1006294.s013.xls-Sheet1-gene_name
Caption: unannotated putative splice variants of known genes were also found to change with training (**S7 Table**)  Differentially expressed novel isoforms.(XLS)  Click here for additional data file
Genes (53): A2M, ACSL1, ANKRD23, APLN, ASXL1, ATP5MC3, BSG, CATSPER3, CCDC39, CEP85, CHPT1, CKMT2, CMC1, CNKSR1, COL6A3, COXFA4L2, CPT2, CTSZ, CYCS, DRC8, EPB41L4A, ERP44, FABP3, HSPG2, KRT222, LDHB, LIPE, MAOB, MAPKAPK3, MARK4, METTL17, NAXE, NDUFS2, NOS2, NUDT7, PDLIM3, PKD1, PLXND1, PPTC7, RHOC, RPUSD4, SMTNL1, SPARC, TACO1, TGFB1, THBS4, TRIM54, TSLIG1, UQCR10, UQCRFS1, UQCRH, USP6, VWF

Column: pgen.1006294.s017.xls-Sheet0-T1vsT2_significant_upstream_regulators
Caption: the estrogen receptor are two additional examples that appeared uniquely in Period 1 (see **S11 Table**)  Significant predicted upstream regulators in Period 1 (T1 vs T2) from Ingenuity pathway analysis.(XLS)  Click here for additional data file
Genes (175): ACTA2, ADAM10, ADM, AIFM1, AR, AREG, ATF6, AZGP1, BAG3, BRD2, BTRC, CANX, CCL5, CCN5, CCNL2, CD44, CDKN1B, CDKN2A, CEBPA, CEL, CLU, CNOT7, COL18A1, COPS5, CSF1, CXCL12, CXCR1, DCAF1, DCLK1, DICER1, DNAJB6, DOT1L, DVL1, EGFR, EGR1, EIF2AK2, ENG, ENTPD5, ERG, ETV5, EWSR1, FBN1, FGF10, FGF9, FLOT1, FLT1, FURIN, FZR1, GAB2, GATA4, GLI1, GLI2, GRHL2, GRN, HAND2, HAS2, HEXIM1, HGF, HHEX, HINT1, HOXD10, HSF1, IFNA2, IFNL1, IGF1, IL32, IRF9, ISG15, ITGA2, ITGB1, KDM5B, KDR, KL, KLF11, KRAS, LAPTM4B, LASP1, LETM1, LNX2, LONP1, MAD2L1, MALSU1, MAPK1, MAPK9, MCL1, MDM2, MICU1, MMP14, MRPL12, MRPL14, MYC, MYOCD, NDRG1, NEUROG1, NPC1, NR3C1, NRP2, NSD2, NUBPL, OGA, OSGIN1, PAPOLA, PARP9, PCGF2, PFKFB3, PGR, PIM1, PIN1, PLCD1, PNKP, POLG, POSTN, PPARG, PPID, PRL, PRNP, PTGES, PTP4A3, PUF60, RBM5, RCHY1, RHOA, RNASEL, ROCK1, ROR1, S100A4, SAA1, SATB2, SCUBE3, SELENOH, SLC12A6, SLC29A1, SLPI, SMAD4, SMARCB1, SNAI2, SNRK, SOCS1, SOCS3, SP1, SPDEF, SPINT2, SPP1, SREBF1, SRF, STAT2, STOX1, SULF2, SYVN1, TAL1, TBX5, TFAP2A, TGFB1, TGM2, THRA, THRB, TNF, TNFSF13, TOPBP1, TP53, TP63, TP73, TRIM65, TRPC1, TWIST2, USP18, VEGFA, WT1, WWC1, YAP1, YBX1, YY1, ZBED1, ZNF652, ZYX

Column: pgen.1006294.s010.xls-Sheet1-Gene_ID
Caption: significant differentially expressed isoforms and genes. Over the first training period, 3,404 putative isoforms (**S4 Table**)  Differentially expressed isoforms with training in Period 1.(XLS)  Click here for additional data file
Genes (2357): A2M, AAAS, AACS, AAMDC, AARS2, AARSD1, ABCA5, ABCB10, ABHD11, ABLIM3, ABR, ABRAXAS1, ACAA1, ACAA2, ACAD10, ACAD8, ACADM, ACADS, ACADVL, ACAP3, ACE, ACIN1, ACO2, ACOT9, ACOX2, ACSL1, ACSS1, ACTA1, ACTB, ACTG1, ACTG2, ACTN2, ACTN4, ACTR10, ADA, ADAM23, ADAMTS9, ADCY2, ADD1, ADGRA2, ADGRA3, ADGRG1, ADGRL4, ADIPOR1, ADSL, ADSS1, AEBP1, AEBP2, AFF1, AFMID, AGAP5, AGL, AGPAT3, AGRN, AHCYL1, AHNAK, AIF1L, AIG1, AK2, AKAP13, AKAP6, AKR1A1, AKR1C3, AKR7A2, AKTIP, ALAS1, ALDH16A1, ALDH1B1, ALDH6A1, ALDH7A1, ALDH9A1, ALDOA, ALKBH3, ALS2, AMFR, AMPD1, AMT, AMY2B, ANAPC11, ANAPC15, ANAPC4, ANK1, ANK3, ANKLE2, ANKRD10, ANKRD11, ANKRD12, ANKRD23, ANKRD37, ANKRD39, ANKRD40, ANKRD46, ANKRD9, ANKS1A, ANO5, ANOS1, ANP32E, ANXA11, ANXA5, AOC3, AP1AR, AP2M1, AP2S1, AP5M1, APBA3, APBB1, APBB2, APBB3, APEH, APLN, APLNR, APLP2, APOBEC2, APOO, APP, AQP1, AQP7, ARF3, ARF5, ARFGAP1, ARFRP1, ARHGAP1, ARHGAP21, ARHGAP31, ARHGAP32, ARHGDIA, ARHGDIB, ARHGEF10L, ARHGEF15, ARHGEF17, ARHGEF2, ARHGEF4, ARHGEF40, ARID1B, ARIH2, ARL2, ARL5A, ARL6IP1, ARL6IP4, ARL6IP5, ARMC6, ARMH3, ARNT, ARPC1A, ARPC1B, ARPC5, ARPC5L, ARPIN-AP3S2, ART3, ARVCF, AS3MT, ASAH1, ASB10, ASB13, ASB15, ASB8, ASH1L, ASNSD1, ASPH, ASS1, ASXL1, ATAD1, ATF1, ATG16L1, ATG5, ATL2, ATP13A2, ATP1A1, ATP1A2, ATP2A1, ATP2A2, ATP2B1, ATP2B2, ATP2B4, ATP5F1A, ATP5F1B, ATP5F1C, ATP5F1E, ATP5MC1, ATP5MC3, ATP5ME, ATP5MF, ATP5MG, ATP5MJ, ATP5MK, ATP5PB, ATP5PD, ATP5PF, ATP5PO, ATP6AP1, ATP6V0B, ATP6V0E1, ATP6V1B2, ATP6V1D, ATP6V1E1, ATPAF1, ATPAF2, ATRAID, ATRX, ATXN2, ATXN7, ATXN7L2, AUH, AUP1, AURKAIP1, AXIN2, AZI2, B2M, BABAM1, BAG4, BAG6, BAP1, BAZ2B, BBLN, BBS1, BBS2, BCAM, BCAP29, BCAS2, BCKDHA, BCKDHB, BCL2, BCL6, BCL6B, BCS1L, BDH1, BDH2, BFAR, BGN, BHLHE40, BIN1, BIRC6, BLOC1S6, BLTP1, BMI1, BNIP2, BOLA2, BOLA2B, BOLA3, BORCS8, BORCS8-MEF2B, BPHL, BPTF, BRD2, BRD3, BRWD1, BSDC1, BSG, BTBD1, BTNL9, BZW2, C10orf71, C11orf24, C11orf58, C11orf96, C14orf119, C15orf61, C18orf32, C19orf47, C1D, C1QA, C1QB, C1QBP, C1QTNF5, C1QTNF9, C1S, C1orf21, C1orf54, C22orf39, C3, C5orf24, C6orf136, C9orf78, CA2, CA4, CAB39, CACNA1S, CACNA2D1, CACNB1, CALCOCO1, CALM1, CALM2, CALM3, CALR, CAMK2A, CAMK2B, CAMK2D, CAMK2G, CAMLG, CAMSAP1, CAP1, CAP2, CAPN12, CAPN3, CARS2, CASC3, CASP2, CASQ1, CASTOR2, CAT, CAV1, CAV2, CAV3, CAVIN1, CAVIN3, CBLL1, CBY1, CC2D1A, CCAR1, CCDC137, CCDC28B, CCDC43, CCDC47, CCDC85C, CCDC9B, CCND1, CCND3, CCNG1, CCNI, CCNK, CCNL1, CCNL2, CCPG1, CCT3, CD300LG, CD34, CD36, CD46, CD55, CD59, CD81, CD93, CD99L2, CDC16, CDC34, CDC37L1, CDC42EP1, CDC42SE1, CDC5L, CDC73, CDH15, CDH5, CDK11A, CDK11B, CDK2AP2, CDK4, CDK5RAP2, CDKN1B, CDV3, CDYL, CEACAM19, CEBPG, CEBPZ, CELF1, CELF2, CEP20, CEP350, CEP63, CEP85, CEP85L, CEP95, CERS2, CERT1, CES2, CFL2, CGRRF1, CHCHD1, CHCHD10, CHCHD4, CHD2, CHD9, CHDH, CHLSN, CHMP2B, CHMP4A, CHMP6, CHP1, CHRNB1, CIAPIN1, CIPC, CIRBP, CISD1, CISD3, CIZ1, CKAP4, CKAP5, CKB, CLASP1, CLCN1, CLDN5, CLDND1, CLEC11A, CLEC14A, CLIC1, CLIC5, CLIP1, CLK1, CLK4, CLNS1A, CLPB, CLTA, CLTC, CLTCL1, CMBL, CMC1, CMC2, CMC4, CMTM8, CMYA5, CNBP, CNDP2, CNKSR1, CNNM3, CNOT4, CNOT7, CNOT8, CNPPD1, CNPY3, CNPY4, CNST, COA1, COA3, COA6, COA7, COASY, COBL, COG1, COG5, COL15A1, COL18A1, COL3A1, COL4A1, COL4A2, COL4A3, COL4A4, COL4A5, COL6A2, COLEC12, COMMD3, COMMD6, COMTD1, COPB2, COPE, COPRS, COPS2, COPS6, COPS9, COQ10A, COQ3, COQ4, COQ5, COQ6, COQ9, CORO6, COTL1, COX10, COX15, COX18, COX20, COX4I1, COX4I2, COX5A, COX5B, COX6A1, COX6B1, COX6C, COX7A2, COX7B, COX7C, COX8A, COXFA4, COXFA4L2, CPEB3, CPOX, CPSF6, CPSF7, CPTP, CRADD, CRAT, CRCP, CREBBP, CREBZF, CRIM1, CRIP1, CRIP2, CRIPT, CRY2, CRYAB, CRYZL1, CS, CSDE1, CSF2RA, CSNK2A1, CSNK2B, CSTB, CTCF, CTHRC1, CTNNBIP1, CTSA, CTSF, CUEDC1, CUEDC2, CUL2, CUL3, CUL4A, CUL5, CUL7, CWC22, CWF19L2, CYB561A3, CYC1, CYCS, CYGB, CYYR1, CZIB, DAD1, DAGLB, DAPK3, DARS2, DAZAP1, DBI, DBN1, DBT, DCAF5, DCAF6, DCAF8, DCHS1, DCTN1, DCTN4, DCTPP1, DCUN1D1, DCXR, DDOST, DDRGK1, DDX17, DDX20, DDX24, DDX28, DDX3X, DDX46, DECR1, DEGS1, DEK, DELE1, DENND2B, DENND2C, DERA, DES, DESI1, DFFA, DGKD, DGKZ, DGLUCY, DHCR7, DHRS11, DHRSX, DHTKD1, DHX30, DHX38, DIAPH2, DIP2C, DIPK1B, DIPK2B, DKC1, DLC1, DLL4, DLST, DMAC1, DMAC2, DMD, DMWD, DNAJA3, DNAJA4, DNAJC11, DNAJC19, DNAJC7, DNAL4, DNASE1L1, DNM2, DNTTIP2, DOCK1, DOCK6, DOCK9, DOK7, DOLK, DOP1A, DPF3, DPH5, DPP8, DPYSL2, DR1, DST, DTNA, DTWD2, DUSP26, EARS2, EBAG9, ECE1, ECH1, ECHDC2, ECHDC3, ECHS1, ECI1, ECSCR, ECSIT, EDNRB, EEA1, EED, EEF1A2, EEF1D, EEF1G, EEF2, EEF2K, EFEMP2, EGF, EGFL7, EGFLAM, EGLN1, EHBP1L1, EHD2, EHD4, EIF1, EIF2AK1, EIF2B5, EIF3A, EIF3B, EIF3E, EIF3F, EIF3H, EIF3J, EIF3K, EIF3L, EIF4A1, EIF4A2, EIF4B, EIF4E3, EIF4EBP1, EIF4G1, EIF4G3, EIF5, EIF5B, ELF2, ELK3, ELL2, ELMOD3, ELOVL1, ELP2, EMC10, EMC9, EMCN, EMP1, EMP2, ENDOG, ENO3, ENTREP1, ENY2, EOLA1, EPAS1, EPB41L1, EPB41L2, EPG5, EPHA2, EPHB4, EPS15, ERAL1, ERBB2, ERBIN, ERCC8, ERF, ERG, ERG28, ERMP1, ERP29, ESAM, ESRRA, ETFA, ETFB, ETFDH, ETS1, EWSR1, EXOSC10, EXOSC8, EYA4, EZH1, F10, F11R, FABP3, FABP4, FABP5, FADS2, FAHD2A, FAHD2B, FAM162A, FAM162B, FAM184B, FAM193B, FAM204A, FAM220A, FAM43A, FAM47E, FAM89A, FAN1, FANCA, FARP1, FARSA, FASTK, FASTKD1, FASTKD2, FASTKD4, FAU, FBLN2, FBRSL1, FBXL17, FBXL3, FBXL5, FBXO3, FBXO6, FCHO2, FDPS, FEM1C, FGD5, FGF13, FH, FHL1, FHL2, FHL3, FHOD1, FILIP1L, FITM2, FKBP1A, FKBP1C, FKBP2, FKBP9, FLAD1, FLNA, FLT4, FLYWCH2, FMNL3, FMOD, FN3K, FNBP4, FNDC5, FOXJ2, FOXN3, FOXO3, FOXO4, FOXRED1, FSCN1, FUBP1, FUNDC1, FUNDC2, FUS, FUZ, FXR1, FXYD1, FXYD5, FXYD6, FYCO1, FYRD1, FYTTD1, FZD4, GABARAP, GANAB, GAPDH, GASK1B, GATD3, GBF1, GCC2, GCDH, GCFC2, GCLM, GEMIN7, GFM2, GFRA1, GGCT, GGNBP2, GHITM, GID4, GIGYF1, GIMAP5, GIMAP6, GJA1, GJA4, GKAP1, GLG1, GLO1, GLRX2, GLRX5, GLTP, GM2A, GMCL1, GMFG, GMPPA, GMPR, GMPS, GNA12, GNAI1, GNAI2, GNAL, GNAS, GNB1, GNG11, GNG5, GNG7, GNL1, GOLGA7B, GOLGB1, GOLIM4, GOPC, GORASP1, GPATCH8, GPD1, GPD2, GPI, GPRC5B, GPT, GPX1, GRHPR, GRK5, GRPEL1, GRPEL2, GSDMD, GSE1, GSN, GSS, GSTA4, GSTK1, GSTM2, GSTO1, GSTZ1, GTF2A2, GTF2H4, GTF2I, GTF2IRD2, GTF3C2, GTF3C5, GTPBP4, GTPBP8, GUCD1, GYG1, GYS1, H2AJ, H2AZ2, H3-3B, HACL2, HADHA, HADHB, HBEGF, HCCS, HCLS1, HDAC1, HDAC2, HDAC5, HDAC6, HDAC9, HDDC3, HDHD2, HDHD5, HDIP1, HDLBP, HECTD1, HEMK1, HEY1, HEYL, HFE, HGSNAT, HHATL, HIBADH, HIF1AN, HIGD1A, HIKESHI, HINFP, HIP1, HIP1R, HIPK3, HIRIP3, HJV, HLA-B, HLA-E, HLA-F, HLX, HMBS, HMCES, HMGA1, HMGB1, HMGCL, HMGCS2, HMGN1, HMGN2, HMGXB3, HMOX2, HNRNPA2B1, HNRNPA3, HNRNPDL, HNRNPF, HNRNPH1, HNRNPH3, HNRNPK, HNRNPL, HNRNPM, HOMER1, HOMER2, HOOK3, HOXC10, HOXC4, HP1BP3, HPCAL1, HRAS, HSBP1, HSD17B10, HSD17B12, HSD17B4, HSD17B8, HSF2, HSF4, HSP90AB1, HSPA12B, HSPB2, HSPB6, HSPB7, HSPBP1, HSPE1, HSPG2, HTATSF1, HTRA1, HUWE1, HVCN1, HYAL2, HYCC1, HYI, HYOU1, IARS2, IBA57, IDH2, IDH3A, IDH3G, IDO1, IDS, IER2, IFFO1, IFI27, IFITM2, IFITM3, IFNAR1, IFRD1, IFT43, IFT54, IFT81, IFTAP, IGF2, IGFBP2, IGFBP4, IGFBP7, IGIP, IKZF4, IKZF5, IL11RA, IL17RC, IL3RA, ILKAP, IMMP1L, IMMT, IMP4, IMPA1, IMPDH2, INMT, INO80C, INSIG2, INTS11, IPO5, IPO7, IQSEC1, ISCA2, ISCU, ISOC1, ISOC2, ITGA1, ITGA5, ITGA6, ITGA7, ITGB1, ITGB1BP2, ITGB5, ITIH4, ITM2A, ITM2C, ITPKB, JAG1, JAG2, JAK2, JAM2, JCAD, JPH1, JSRP1, KANK3, KAT8, KCMF1, KCNA5, KCNB1, KCNJ8, KCTD18, KDM3A, KDM5C, KDR, KGD4, KHDC4, KHNYN, KIAA1143, KIF13A, KIF1B, KIF22, KIF5B, KITLG, KLC1, KLF10, KLF13, KLHDC1, KLHL18, KLHL41, KMT2C, KMT5A, KPNA1, KPNA3, KPNA4, KPTN, KREMEN1, KRR1, KTN1, LAGE3, LAMA4, LAMB1, LAMB2, LAMP1, LAMP2, LAMTOR1, LAMTOR2, LAMTOR5, LARGE1, LARP1, LARP4B, LARS2, LAS1L, LASP1, LBH, LCOR, LDAF1, LDB2, LDB3, LDHA, LDHB, LDHD, LEMD2, LENG8, LENG9, LEPROTL1, LETM1, LGALS3, LGALS9, LGALSL, LGI4, LGR5, LHFPL6, LIMS1, LIPE, LMAN2, LMO4, LMO7, LMOD1, LMOD2, LMOD3, LMTK2, LONRF1, LOXL2, LPAR6, LPCAT4, LPIN1, LRCH1, LRIF1, LRP1B, LRP5, LRRC2, LRRC20, LRRC25, LRRC66, LRRFIP1, LRRFIP2, LRWD1, LSM14A, LSM4, LSM7, LSMEM1, LTAP1, LTBP3, LUC7L2, LUC7L3, LXN, LY6E, LY6G5B, LYRM1, LZTR1, MACF1, MAFK, MAGOHB, MALL, MAN2C1, MAP1LC3A, MAP2K2, MAP3K11, MAP3K15, MAP3K20, MAP3K7, MAP3K7CL, MAP4, MAP4K3, MAP7D1, MAPK1, MAPKAPK5, MAPRE2, MAPRE3, MARCHF6, MARCHF7, MARCKSL1, MARK3, MARK4, MATR3, MAU2, MAX, MBD2, MBNL1, MCAM, MCAT, MCCC2, MCEE, MCFD2, MCOLN1, MCRIP2, MCRS1, MDFIC, MDH1, MDH2, MDN1, ME3, MECR, MED11, MED12, MED14, MED21, MED25, MED31, MED9, MEF2A, MEF2C, MEF2D, MEGF8, MEOX2, MESP1, METAP1D, METAP2, METTL14, METTL21A, METTL2B, METTL5, MFAP3, MFN2, MFNG, MFSD1, MGLL, MGST3, MIA2, MIB2, MICAL3, MICOS10, MICOS13, MIEF2, MIER1, MIF, MIOS, MIPEP, MITF, MIX23, MKNK2, MKRN1, MLEC, MLF1, MLLT6, MLX, MLXIP, MLXIPL, MLYCD, MMACHC, MMP14, MMP15, MMP24OS, MMRN2, MOCS2, MORC3, MORC4, MORF4L2, MPC1, MPC2, MPHOSPH10, MPI, MPLKIP, MPP1, MPST, MPV17, MPV17L2, MRM1, MRM3, MRPL12, MRPL13, MRPL16, MRPL17, MRPL18, MRPL2, MRPL21, MRPL22, MRPL27, MRPL33, MRPL34, MRPL35, MRPL37, MRPL38, MRPL39, MRPL41, MRPL44, MRPL46, MRPL47, MRPL49, MRPL51, MRPL52, MRPL53, MRPL55, MRPS11, MRPS12, MRPS14, MRPS16, MRPS18A, MRPS18B, MRPS2, MRPS21, MRPS22, MRPS24, MRPS25, MRPS26, MRPS27, MRPS28, MRPS30, MRPS5, MRPS7, MSI2, MSL1, MSL3, MSN, MSRA, MSRB1, MSRB2, MSRB3, MT-CO1, MT-ND4, MT-ND4L, MT-ND5, MT-ND6, MTA2, MTARC2, MTCH1, MTCH2, MTDH, MTERF2, MTERF4, MTFP1, MTFR1L, MTG2, MTHFD1, MTHFD2, MTIF3, MTMR10, MTMR12, MTMR3, MTX2, MUL1, MUSTN1, MXI1, MYADM, MYBPC1, MYCBP, MYDGF, MYF6, MYH2, MYH3, MYH4, MYL1, MYL2, MYL3, MYL6, MYLK2, MYLK3, MYO18B, MYOM1, MYOZ1, MYOZ3, MYPN, N4BP3, NAA25, NAA30, NAA50, NACA, NANS, NAP1L1, NARS2, NAXE, NBL1, NCBP3, NCK1, NCKAP1, NDEL1, NDFIP2, NDRG1, NDRG2, NDUFA1, NDUFA10, NDUFA11, NDUFA12, NDUFA13, NDUFA2, NDUFA3, NDUFA6, NDUFA8, NDUFA9, NDUFAB1, NDUFAF1, NDUFAF4, NDUFAF5, NDUFB1, NDUFB11, NDUFB2, NDUFB3, NDUFB4, NDUFB5, NDUFB6, NDUFB7, NDUFB8, NDUFB9, NDUFC1, NDUFS1, NDUFS2, NDUFS3, NDUFS4, NDUFS6, NDUFS7, NDUFS8, NDUFV1, NDUFV2, NEB, NECTIN2, NEDD4, NEDD4L, NEDD8, NEK7, NELFCD, NELFE, NEU3, NEURL1B, NEXN, NFE2L1, NFIX, NFYB, NFYC, NGLY1, NHERF2, NIBAN1, NIBAN2, NID1, NID2, NIPAL3, NKAIN1, NKAPD1, NLRX1, NME1-NME2, NME2, NNT, NOL3, NOP16, NOP53, NOP56, NOSIP, NOTCH1, NOTCH3, NOTCH4, NPDC1, NPEPL1, NPEPPS, NPIPB3, NPM1, NPR1, NR1I3, NR2C1, NR2C2AP, NR3C1, NR4A1, NRAP, NRARP, NRBP1, NRDC, NREP, NSA2, NSMCE1, NSRP1, NSUN2, NT5DC2, NTHL1, NTPCR, NUCB1, NUCB2, NUCLEOLIN, NUDT6, NUDT8, NUMA1, NUP153, NUP58, NUP98, NYNRIN, OARD1, OBSL1, OCIAD1, OGDH, OGT, OLA1, OLFML1, OLFML2A, OPA3, ORMDL1, OS9, OSBP, OSBPL1A, OSBPL7, OSBPL9, OSER1, OST4, OSTC, OSTF1, OTUD4, OTUD7B, OXNAD1, OXR1, OXSM, P2RX6, P4HA1, PABPC4, PABPN1, PACS2, PAIP1, PAK1, PALD1, PALM2AKAP2, PAM, PAN2, PAQR4, PAQR9, PARL, PARP2, PARVB, PATJ, PATL1, PBX1, PC, PCBD2, PCBP2, PCDH1, PCDH12, PCGF2, PCGF5, PCM1, PCMTD2, PCNP, PCTP, PDCD5, PDE2A, PDE4D, PDE4DIP, PDE7A, PDGFB, PDGFRB, PDHA1, PDHB, PDIA3, PDIA4, PDK2, PDLIM2, PDLIM3, PDLIM5, PDLIM7, PDRG1, PDS5B, PDSS1, PDZRN3, PEA15, PELI3, PELP1, PER3, PEX1, PEX19, PEX5, PFDN1, PFDN5, PFKL, PFKM, PFN1, PFN2, PGAM1, PGAM5, PGF, PGGT1B, PGK1, PGLS, PGM1, PGPEP1L, PGRMC1, PHB1, PHF10, PHF20, PHF20L1, PHF3, PHKB, PHKG1, PHKG2, PHTF2, PIAS4, PICALM, PICK1, PIDD1, PIGF, PIK3CB, PIK3R2, PIK3R3, PILRB, PINK1, PIP4K2B, PIP5K1A, PISD, PITX2, PKD1, PKDCC, PKIA, PKIG, PKM, PKN2, PKN3, PKNOX1, PKP1, PLAGL2, PLAU, PLCB1, PLCD4, PLCG1, PLCL1, PLD3, PLGRKT, PLIN5, PLK2, PLOD3, PLS3, PLVAP, PLXND1, PMM2, PMPCA, PMVK, PNISR, PNN, PNPLA2, PNPLA4, PNPLA7, PNPO, PNRC1, PODXL, POLD4, POLH, POLR1D, POLR1F, POLR2E, POLR2G, POLR2J, POLR2L, POLR2M, POLR3B, POLR3H, POP5, POP7, POPDC3, POU6F1, PPDPFL, PPFIA1, PPHLN1, PPIA, PPIB, PPIF, PPIG, PPIL3, PPM1A, PPM1B, PPM1F, PPM1J, PPP1CB, PPP1R13B, PPP1R14A, PPP1R14B, PPP1R2, PPP1R27, PPP2R1A, PPP2R3A, PPP2R3B, PPP3CA, PPP3CB, PPP3R1, PPP4R2, PPP4R3B, PPP5C, PPP6C, PPP6R2, PQBP1, PRAG1, PRCP, PRDM2, PRDM4, PRDX2, PRDX5, PREB, PRELID3B, PRKAA2, PRKAG2, PRKCH, PRKDC, PRKN, PRMT7, PRODH, PRPF3, PRPF39, PRPF40A, PRPF8, PRR16, PRXL2A, PSMB4, PSMB7, PSMC2, PSMD12, PSMD2, PSMD6, PSMD9, PSME2, PSME3, PSME3IP1, PSMF1, PSMG4, PSPC1, PTCD2, PTCD3, PTGES2, PTGR1, PTMA, PTMS, PTOV1, PTP4A1, PTP4A2, PTPN11, PTPRM, PTRH1, PTTG1IP, PVR, PWWP2A, PWWP3B, PXDN, PXN, PYCR2, PYGM, PYGO1, QKI, R3HDM1, RAB10, RAB11B, RAB12, RAB21, RAB3GAP1, RAB4B, RAB5C, RAB6A, RABEP1, RABEP2, RABGAP1, RAC1, RACK1, RAD1, RAD23A, RAE1, RAF1, RAI1, RAMP2, RAN, RANBP9, RAP2C, RAPGEF1, RAPGEFL1, RASA4, RASGRP3, RASIP1, RB1CC1, RBBP5, RBBP7, RBCK1, RBFOX1, RBFOX2, RBM19, RBM24, RBM27, RBM3, RBM33, RBM39, RBM48, RBMS2, RBMX, RBP1, RBP7, RBPMS, RCC1L, RCN2, RCOR3, RDH13, RDX, REEP3, REEP5, RETSAT, REXO2, RFLNA, RFLNB, RFTN1, RFXAP, RGCC, RGL2, RGMB, RGP1, RGS5, RHOBTB1, RHOBTB3, RHOC, RIC8A, RIF1, RILP, RIOX2, RLF, RMND5A, RMP64, RNASE1, RNF11, RNF141, RNF157, RNF168, RNF170, RNF217, RNF5, RNH1, RNPC3, RNPS1, ROBO4, ROMO1, RORA, RORC, RPAP1, RPAP3, RPL10, RPL10A, RPL12, RPL13, RPL13A, RPL15, RPL19, RPL21, RPL22, RPL23A, RPL24, RPL26, RPL27A, RPL28, RPL30, RPL34, RPL36A, RPL37, RPL38, RPL3L, RPL4, RPL41, RPL6, RPL7, RPL7A, RPL8, RPLP0, RPP25L, RPRD1A, RPRD2, RPS10, RPS11, RPS15, RPS15A, RPS19, RPS20, RPS23, RPS24, RPS25, RPS27, RPS27A, RPS3, RPS5, RPS6KA2, RPS6KB1, RPS8, RPUSD2, RPUSD3, RPUSD4, RRP15, RSAD1, RSBN1L, RSL1D1, RSL24D1, RSU1, RTF1, RTL8C, RTN4, RTN4IP1, RUFY1, RUVBL1, RXRB, RYR1, S100A16, S1PR1, SAMD14, SAP30BP, SAR1B, SARAF, SASH1, SATB1, SBDS, SCAF11, SCAMP2, SCAPER, SCARB2, SCN4A, SCNM1, SCO2, SDC3, SDC4, SDF2L1, SDF4, SDHA, SDHAF2, SDHAF3, SDHB, SDHC, SDHD, SEC11C, SEC13, SEC14L1, SEC24C, SEC61B, SEC63, SELENOK, SELENON, SEMA4D, SENP6, SERBP1, SERF2, SERINC1, SERPING1, SERPINH1, SESN1, SETD3, SF3A3, SF3B5, SFPQ, SFSWAP, SFXN3, SGCA, SGCB, SGCD, SGCG, SGMS1, SH2B3, SH2D3C, SH3BGR, SH3BGRL2, SH3GL1, SH3GLB1, SH3GLB2, SH3KBP1, SH3RF2, SHE, SIAE, SIN3B, SIPA1, SIRT3, SIVA1, SKIL, SKP1, SLAIN2, SLC12A7, SLC19A1, SLC20A2, SLC25A11, SLC25A15, SLC25A20, SLC25A3, SLC25A37, SLC25A4, SLC25A46, SLC25A5, SLC29A2, SLC2A8, SLC30A5, SLC35A4, SLC35D1, SLC35E1, SLC38A10, SLC38A2, SLC39A1, SLC39A3, SLC39A7, SLC41A1, SLC43A3, SLC7A2, SLC7A6, SLC9A1, SLC9A8, SLIRP, SLMAP, SLTM, SLU7, SMAD7, SMAP1, SMARCA2, SMARCC2, SMC3, SMC5, SMDT1, SMG5, SMIM12, SMIM19, SMIM29, SMIM7, SMN2, SMNDC1, SMPD1, SMTN, SMTNL1, SNAI2, SNAP23, SNAPC4, SNF8, SNRNP48, SNRNP70, SNRPB2, SNRPG, SNX13, SNX17, SNX5, SOCS6, SON, SORBS1, SORBS3, SOS2, SOX18, SOX7, SPAG7, SPAG9, SPARC, SPEG, SPG7, SPOUT1, SPPL2A, SPPL2B, SPRED2, SPRY4, SPRYD4, SPTB, SPTBN1, SPTLC2, SPTY2D1, SRA1, SRGN, SRI, SRL, SRP14, SRPK3, SRPRA, SRPRB, SRRD, SRRM1, SRRM2, SRSF1, SRSF10, SRSF11, SRSF5, SRSF7, SRSF8, SRSF9, SSH2, SSU72, ST3GAL1, ST3GAL5, ST6GAL1, STAC3, STAG1, STARD10, STAT5B, STIM1, STING1, STK10, STK25, STOM, STRN3, STX16, STX4, STXBP3, STXBP5, SUCLG1, SUDS3, SUN2, SUOX, SUPT7L, SUPV3L1, SVIL, SVIP, SYF2, SYNCRIP, SYNE1, SYNGR1, SYNGR2, SYNJ2BP, SYNPO, SYNPO2, SYPL1, SZRD1, TAB2, TAB3, TACC1, TACC2, TACO1, TAF1D, TAF3, TAF6, TAF9, TAGLN2, TAL2, TALDO1, TANGO2, TANK, TAOK2, TAPBP, TARBP1, TARDBP, TARS2, TATDN3, TAX1BP3, TBC1D15, TCAIM, TCEA1, TCEA3, TDRD3, TEAD2, TEFM, TEK, TENT2, TERF2, TES, TESK1, TESK2, TFAM, TFIP11, TGFB1, TGFB1I1, TGFBR2, TGM2, THAP12, THAP4, THAP6, THBS4, THOC5, THRAP3, THUMPD3, THY1, TIAL1, TIE1, TIGD5, TIMM10B, TIMM13, TIMM17A, TIMM21, TIMM22, TIMM23, TIMM23B, TIMM44, TIMM50, TIMM8A, TIMMDC1, TIMP4, TINAGL1, TIPE1, TLCD4, TLE4, TLK2, TM4SF18, TMBIM1, TMED10, TMED4, TMEM106B, TMEM120A, TMEM120B, TMEM126A, TMEM126B, TMEM131, TMEM141, TMEM143, TMEM179B, TMEM184B, TMEM200B, TMEM203, TMEM204, TMEM223, TMEM230, TMEM242, TMEM250, TMEM256, TMEM35B, TMEM38B, TMEM47, TMEM69, TMEM70, TMEM88, TMEM8B, TMEM9B, TMLHE, TMOD4, TMSB10, TMSB4X, TNFAIP1, TNFRSF21, TNFSF12, TNIP1, TNK2, TNKS2, TNNI2, TNNT3, TOMM5, TOMM6, TOP2B, TOR1AIP1, TP53I11, TP63, TPD52L1, TPM1, TPM2, TPM3, TPP1, TRAF2, TRAPPC12, TRAPPC3, TRAPPC5, TRAPPC6B, TRDN, TRIB2, TRIM24, TRIM28, TRIM45, TRIM54, TRIM69, TRIM72, TRIO, TRIP10, TRIP11, TRIP4, TRO, TRUB2, TSC2, TSEN15, TSFM, TSLIG2, TSNAX, TSPAN13, TSPAN14, TSPAN18, TSPAN3, TSPAN6, TSPAN9, TSPO, TSPYL2, TSR1, TSR3, TST, TTC19, TTC23, TTC3, TTC32, TTC33, TTN, TUBA1A, TUBA1B, TUBA1C, TUBB6, TUBGCP4, TUBGCP6, TUFM, TUSC3, TXLNB, TXN2, TXNL1, TXNL4B, TYW1, U2SURP, UACA, UBAC1, UBE2D3, UBE2E3, UBE2G1, UBE2G2, UBE2J2, UBE2K, UBE2L6, UBE2Q2, UBE3A, UBFD1, UBL3, UBL5, UBQLN2, UBR3, UBR5, UBR7, UCP2, UFL1, UFM1, UFSP1, UFSP2, UGP2, UNC13B, UNC45A, UPF2, UQCC2, UQCC3, UQCC5, UQCC6, UQCR10, UQCR11, UQCRC1, UQCRC2, UQCRFS1, UQCRH, UQCRQ, URM1, UROD, USB1, USO1, USP13, USP16, USP2, USP22, USP24, USP25, USP28, USP34, USP36, USP38, USP47, USP53, USP54, USP6, UTP11, UTS2, UVRAG, VAPA, VARS1, VASH1, VASP, VDAC2, VDAC3, VEGFA, VEGFB, VEZF1, VEZT, VIM, VPS13C, VPS13D, VPS25, VPS29, VPS4A, VPS52, VPS72, VSIR, VTI1B, VWA1, VWF, WAPL, WARS2, WASF2, WASHC2C, WBP1, WBP1L, WDR26, WDR77, WHAMM, WIPF1, WIPF3, WWP1, XIRP2, YAF2, YARS2, YBX1, YBX3, YIF1B, YKT6, YPEL1, YPEL2, YTHDC1, YTHDC2, YTHDF2, ZBTB1, ZBTB11, ZBTB18, ZBTB25, ZBTB44, ZBTB47, ZBTB6, ZC3H11A, ZC3H11D, ZC3H15, ZCCHC24, ZDHHC17, ZDHHC18, ZEB1, ZFAND5, ZFP91, ZFPM2, ZHX3, ZMYM2, ZMYND11, ZNF148, ZNF197, ZNF25, ZNF280D, ZNF335, ZNF384, ZNF592, ZNF638, ZNF652, ZNF688, ZNF706, ZNF76, ZNF766, ZNG1B, ZNRF1, ZRANB1, ZRANB2, ZYX
